Source: Rummagene, which extracts columns of genes from supplementary tables. Genes are given as human symbols even where the study used another organism, and not in the table's order.

Genes (1931): A2M ABCA6 ABCA8 ABCA9 ABCB1 ABCC9 ABCD2 ABI3 ABI3BP ACAP1 ACE ACHE ACKR1 ACKR3 ACOXL ACP5 ACSL5 ACSM5 ACSS3 ACTA2 ACTN1 ACVR1 ACVR1B ACVR2A ACVR2B ACVRL1 ADA2 ADAM12 ADAM28 ADAM8 ADAMDEC1 ADAMTS10 ADAMTS12 ADAMTS14 ADAMTS16 ADAMTS2 ADAMTS4 ADAMTS5 ADAMTS9 ADAMTSL2 ADAP2 ADAT1 ADCY4 ADCYAP1 ADGRA2 ADGRD1 ADGRE2 ADGRE5 ADGRF4 ADGRF5 ADGRG5 ADGRL4 ADORA2A ADPRH ADRA2A ADRM1 ADTRP AEBP1 AFF3 AGAP2 AGTR1 AHCYL2 AIF1 AIM2 AKAP12 AKAP5 AKNA ALDH1A1 ALDH3B1 ALOX5 ALOX5AP ALOXE3 ALPK2 AMH AMHR2 AMIGO3 AMPD1 AMPH ANGPTL1 ANGPTL2 ANK2 ANKRD17 ANKRD22 ANKRD44 ANKRD55 ANO6 ANTXR1 ANTXR2 ANXA1 ANXA6 AOAH AOC3 AP1S2 AP3B1 APBB1IP APBB2 APLNR APOBEC3A APOBEC3D APOBEC3G APOBEC3H APOBR APOC1 APOC2 APOE APOL3 APOL6 AQP1 AQP10 AQP9 AREG ARHGAP15 ARHGAP18 ARHGAP22 ARHGAP25 ARHGAP30 ARHGAP31 ARHGAP4 ARHGAP45 ARHGAP6 ARHGAP9 ARHGDIB ARHGEF15 ARHGEF37 ARHGEF6 ARID5A ARL6IP5 ARRB1 ARRB2 ARRDC5 ARSB ART4 ASAH1 ASGR2 ASPN ASRGL1 ASXL2 ASXL3 ATE1 ATP10A ATP2A3 ATP8A1 ATP8B4 AVPR1A AZGP1 B2M B3GAT1 BANK1 BATF BATF2 BATF3 BCL2A1 BCL2L14 BCL6B BDKRB2 BEND5 BEX5 BFSP2 BGN BHLHA15 BHLHE22 BHLHE41 BICC1 BIN2 BIRC6 BLK BMP2 BMP2K BMP7 BMPR1A BMPR1B BMPR2 BNC2 BST1 BST2 BTK BTLA BTN2A2 BTN3A1 BTN3A2 BTN3A3 C11orf21 C16orf54 C19orf38 C1QA C1QB C1QC C1QTNF7 C1orf116 C1orf162 C1orf54 C2 C3 C3AR1 C4A C5AR1 C6orf132 C7 CACNA1C CACNA2D2 CACNA2D4 CALB2 CALD1 CALHM5 CALHM6 CALR CAMK1 CAMK4 CANX CARD11 CARD8 CARD9 CARMIL2 CASP5 CASS4 CAV1 CAVIN1 CCDC102B CCDC141 CCDC170 CCDC69 CCDC80 CCL1 CCL11 CCL13 CCL14 CCL15 CCL16 CCL17 CCL18 CCL19 CCL2 CCL20 CCL21 CCL22 CCL23 CCL24 CCL25 CCL26 CCL28 CCL3 CCL3L1 CCL4 CCL5 CCL7 CCL8 CCNT1 CCR1 CCR10 CCR2 CCR3 CCR4 CCR5 CCR6 CCR7 CCR8 CCR9 CCRL2 CCSER1 CD14 CD160 CD163 CD163L1 CD180 CD19 CD1A CD1B CD1C CD1D CD1E CD2 CD200 CD200R1 CD207 CD209 CD22 CD226 CD244 CD247 CD248 CD27 CD274 CD28 CD300A CD300C CD300E CD300LB CD300LF CD302 CD33 CD34 CD36 CD37 CD3D CD3E CD3G CD4 CD40 CD40LG CD48 CD5 CD52 CD53 CD58 CD6 CD68 CD69 CD7 CD70 CD72 CD74 CD79A CD79B CD80 CD84 CD86 CD8A CD8B CD93 CD96 CDC42SE2 CDH11 CDH20 CDH3 CDH5 CDH6 CDK15 CDKL5 CDSN CEACAM19 CEACAM21 CEACAM4 CELF2 CEP128 CERKL CETP CFP CHAC1 CHIT1 CHN1 CHRD CHRDL1 CHRNA6 CHST13 CHST2 CIBAR2 CIITA CILK1 CILP CIROZ CISH CLCF1 CLEC10A CLEC11A CLEC12A CLEC14A CLEC1A CLEC3B CLEC4A CLEC4D CLEC4E CLEC4G CLEC4M CLEC5A CLEC6A CLEC9A CLIC2 CLIC3 CLIC5 CLIP3 CLMP CLNK CLOCK CLTB CMA1 CMKLR1 CMPK2 CNFN CNR2 CNRIP1 CNTF CNTFR COL10A1 COL11A1 COL12A1 COL14A1 COL15A1 COL18A1 COL1A1 COL1A2 COL3A1 COL4A1 COL4A2 COL5A1 COL5A2 COL5A3 COL6A1 COL6A2 COL6A3 COL6A5 COL6A6 COL8A1 COLEC12 COLGALT2 CORIN CORO1A COTL1 COXFA4L3 CPA3 CPED1 CPNE5 CPVL CPXM1 CPZ CR1 CR1L CR2 CRCT1 CREB1 CREB3L1 CREBL2 CREBRF CRISPLD2 CRLF2 CRTAM CRYBB1 CRYBG2 CSF1 CSF1R CSF2 CSF2RA CSF2RB CSF3 CSF3R CSGALNACT2 CSMD2 CST7 CTF1 CTHRC1 CTLA4 CTSB CTSE CTSG CTSK CTSL CTSO CTSS CTSW CTSZ CTTNBP2 CX3CL1 CX3CR1 CXCL1 CXCL10 CXCL11 CXCL12 CXCL13 CXCL16 CXCL2 CXCL3 CXCL5 CXCL6 CXCL8 CXCL9 CXCR1 CXCR2 CXCR3 CXCR4 CXCR5 CXCR6 CXorf65 CYBA CYBB CYFIP2 CYP1B1 CYP27A1 CYRIA CYSLTR1 CYSLTR2 CYSRT1 CYTH4 CYTIP DAAM2 DAB2 DACT1 DACT3 DBH DCANP1 DCBLD1 DCHS1 DCN DCSTAMP DDI2 DDR2 DDX60 DENND1C DENND2A DENND6B DERL3 DHRS1 DHRS9 DIXDC1 DKK2 DLC1 DLL4 DMKN DMXL2 DNAH8 DNAJC5B DOCK10 DOCK11 DOCK2 DOCK4 DOCK8 DOK1 DOK2 DOK3 DOK5 DOK6 DPEP1 DPEP2 DPP8 DPT DSC1 DSG1 DSP DUOXA1 DUSP16 DUSP4 DYSF E2F5 EBF1 EBF2 EBI3 ECM2 ECSCR EDA EDA2R EDAR EDNRA EDNRB EFEMP2 EFTUD2 EGF EGFR EHD2 EIF2A EIF2AK1 EIF2AK2 EIF2AK3 EIF2AK4 EMCN EMILIN1 EMILIN2 ENG ENO3 ENOX1 ENPEP ENPP2 ENPP3 ENPP4 ENTPD1 EOMES EP300 EPCAM EPO EPOR EPS8 EPS8L1 EPSTI1 ERAP1 ERAP2 ERCC6L2 ERN1 ERP27 ESAM ETS1 ETV3 ETV7 EVI2A EVI2B EVPL F13A1 F2R F5 FABP3 FAM107A FAM13C FAM168A FAM171B FAM177B FAM25A FAM78A FAP FAS FASLG FAT4 FBLN2 FBLN5 FBN1 FBP1 FBXL7 FBXO6 FCAR FCER1A FCER1G FCER2 FCGBP FCGR1A FCGR2A FCGR2B FCGR2C FCGR3A FCGR3B FCGRT FCMR FCN1 FCRL1 FCRL2 FCRL3 FCRL4 FCRL5 FCRL6 FCRLA FERMT2 FERMT3 FGD2 FGD3 FGD5 FGF14 FGF7 FGL2 FGR FHL5 FIBIN FICD FILIP1L FKBP11 FKBP7 FLI1 FLT1 FLT3 FLT3LG FLT4 FLVCR2 FMNL1 FMNL3 FMOD FN1 FNBP1 FNDC1 FNIP2 FOLR2 FOXP3 FPR1 FPR2 FPR3 FRZB FSCN1 FSTL1 FSTL3 FUCA1 FUT7 FYB1 FYN FZD4 GAB3 GALM GALNT15 GAPT GAS7 GATA1 GATA2 GATA3 GATM GBGT1 GBP1 GBP2 GBP4 GBP5 GCSAM GCSAML GDF5 GFI1 GFRA3 GGT1 GGT5 GGTA1 GHR GHRL GIMAP1 GIMAP2 GIMAP4 GIMAP5 GIMAP6 GIMAP7 GIMAP8 GIPC3 GIT2 GJA4 GJA5 GJB2 GJB3 GJB5 GJD3 GLIPR2 GLIS3 GLRX GLT8D2 GMFG GMIP GMPR GNA15 GNAI2 GNG11 GNG2 GNG7 GNGT2 GNLY GNS GPBAR1 GPC5 GPC6 GPIHBP1 GPR132 GPR137B GPR141 GPR15 GPR157 GPR15LG GPR171 GPR174 GPR18 GPR183 GPR25 GPR34 GPR35 GPR4 GPR55 GPR65 GPR78 GPR82 GPR84 GPRIN3 GPSM3 GRAP GRAP2 GREM1 GRIN3A GSDMA GTF2A1 GUCY1A2 GYPC GZMA GZMB GZMH GZMK GZMM H2AC11 H2AC17 H2AC8 H3C10 HAMP HAPLN3 HAVCR1 HAVCR2 HCK HCLS1 HCST HDC HECW2 HEPH HEPHL1 HERC6 HERPUD1 HEYL HFE HGF HHLA2 HIC1 HIPK3 HK3 HLA-A HLA-B HLA-C HLA-DMA HLA-DMB HLA-DOA HLA-DOB HLA-DPA1 HLA-DPB1 HLA-DQA1 HLA-DQA2 HLA-DQB1 HLA-DQB2 HLA-DRA HLA-DRB1 HLA-DRB5 HLA-E HLA-F HLA-G HLX HMCN1 HMGB1 HMSD HNMT HPGD HPGDS HRH2 HS3ST1 HS3ST2 HSD11B1 HSD17B14 HSH2D HSP90AA1 HSP90AB1 HSPA12B HSPA1A HSPA1B HSPA1L HSPA2 HSPA4 HSPA5 HSPA6 HSPA8 HTR2A HTRA3 HTRA4 HVCN1 HYDIN ICAM1 ICAM2 ICAM3 ICOS ICOSLG IDO1 IDO2 IFFO1 IFI27 IFI30 IFI35 IFI44 IFI44L IFI6 IFIH1 IFIT2 IFIT3 IFIT5 IFITM1 IFITM3 IFNA1 IFNA13 IFNA2 IFNA21 IFNAR1 IFNAR2 IFNB1 IFNE IFNG IFNGR1 IFNGR2 IFNK IFNL1 IFNL2 IFNLR1 IFNW1 IGDCC4 IGF1 IGFLR1 IGLL1 IGSF10 IGSF21 IGSF6 IKZF1 IKZF3 IL10 IL10RA IL10RB IL11 IL11RA IL12A IL12B IL12RB1 IL12RB2 IL13 IL13RA1 IL15 IL15RA IL16 IL17A IL17B IL17RA IL17RB IL18 IL18BP IL18R1 IL18RAP IL19 IL1A IL1B IL1R1 IL1R2 IL1RAP IL1RN IL2 IL20 IL20RA IL20RB IL21 IL21R IL22 IL22RA1 IL22RA2 IL23A IL23R IL24 IL27 IL2RA IL2RB IL2RG IL32 IL33R IL36G IL3RA IL4 IL4I1 IL4R IL5 IL5RA IL6 IL6R IL6ST IL7 IL7R IL9 IL9R INHBA INHBB INHBC INHBE INMT INPP5D IPCEF1 IQGAP2 IRAG1 IRAG2 IRF1 IRF4 IRF7 IRF8 IRF9 ISG15 ISG20 ISLR ITGA1 ITGA11 ITGA2B ITGA4 ITGA5 ITGA8 ITGA9 ITGAD ITGAL ITGAM ITGAX ITGB1 ITGB2 ITGB3 ITGB7 ITGBL1 ITK ITM2A IVL JAK2 JAK3 JAKMIP1 JAM2 JAM3 JAML JCAD JCHAIN JMY JSRP1 JUP KCNA3 KCNAB2 KCND2 KCNE4 KCNH2 KCNJ10 KCNJ8 KCNK13 KCNK6 KCNMB1 KCNN3 KCNN4 KCNT2 KCTD12 KDR KIAA1549 KIAA1755 KIF21B KIR2DL1 KIR2DL3 KIR2DL4 KIR2DS4 KIR3DL1 KIR3DL2 KIR3DL3 KIRREL1 KIT KITLG KL KLHDC10 KLHL11 KLHL23 KLHL6 KLK7 KLK9 KLRB1 KLRC1 KLRC2 KLRC3 KLRC4 KLRD1 KLRG1 KLRK1 KMO KRT1 KRT14 KRT16 KRT6A KRT6B KRT6C KRT78 LAD1 LAG3 LAIR1 LAIR2 LAMA2 LAMA4 LAMC2 LAMP5 LAMTOR2 LAP3 LAPTM5 LAT LAT2 LATS1 LATS2 LAX1 LCE3D LCK LCN10 LCOR LCP1 LCP2 LDB2 LDLRAD4 LEP LEPR LGALS2 LGALS9 LGI2 LGMN LHFPL2 LHFPL6 LIF LIFR LIG3 LILRA1 LILRA2 LILRA4 LILRA5 LILRA6 LILRB1 LILRB2 LILRB3 LILRB4 LILRB5 LIMD2 LIME1 LIMS1 LIPA LMOD1 LMTK2 LOXL2 LOXL3 LPAR4 LPL LPXN LRCH2 LRP1 LRP6 LRRC15 LRRC17 LRRC25 LRRC32 LSAMP LSP1 LST1 LTA LTB LTBP2 LTBR LTC4S LUM LY86 LY9 LY96 LYL1 LYN LYPD3 LYPD5 LYVE1 LYZ MAGEL2 MAN1A1 MAN1A2 MAN1C1 MAOB MAP1LC3C MAP3K2 MAP4K1 MAP7D1 MARCO MBNL3 MCEMP1 MCOLN2 MED13 MED13L MEDAG MEF2B MEF2C MEI1 MEOX2 MET MFAP3 MFAP4 MFNG MFRP MGAT4A MGAT5 MGP MICAL2 MICB MILR1 MINDY2 MITF MLPH MMP1 MMP12 MMP14 MMP16 MMP2 MMP25 MMP3 MMP9 MMRN1 MMRN2 MNDA MPEG1 MPL MPP1 MR1 MRC1 MRGPRF MRO MRPL27 MRPL55 MRPS12 MRPS21 MS4A1 MS4A14 MS4A2 MS4A4A MS4A6A MS4A7 MSR1 MSRB3 MVP MX1 MXD1 MXRA8 MYCT1 MYEF2 MYO1F MYO1G MYO7A MYO9A MZB1 N4BP2 N4BP2L1 NAALADL1 NAIP NALF1 NAP1L3 NBEA NBEAL1 NCCRP1 NCF1 NCF2 NCF4 NCKAP1L NCOA2 NCR1 NCR3 NDNF NECTIN2 NECTIN3 NEGR1 NFAM1 NFATC2 NFKB2 NFKBID NFKBIE NFYA NFYB NFYC NHLRC2 NHSL2 NID2 NIPAL4 NKG7 NLRC3 NLRC4 NLRC5 NLRP12 NLRP3 NME8 NMI NOD2 NOTCH4 NOVA2 NOX4 NR1H3 NR5A2 NRP1 NRROS NRXN3 NT5E NTM NTNG2 NTRK1 NUGGC NXPE4 OAS1 OAS2 OAS3 OASL OGFRL1 OGN OLFML1 OLFML2B OLFML3 OLR1 OMD OSCAR OSM OSMR OTOA OVOL1 P2RX1 P2RX4 P2RX5 P2RX7 P2RY10 P2RY11 P2RY12 P2RY13 P2RY14 P2RY2 P2RY8 P4HA3 PABPC5 PADI2 PAFAH1B2 PAG1 PAK5 PALM2AKAP2 PAM16 PANX1 PARM1 PARP12 PARP14 PARP15 PARP9 PARVG PATL2 PATZ1 PBX4 PCDH12 PCDH17 PCDH18 PCDHGA12 PCED1B PCOLCE PCYOX1L PDCD1 PDCD1LG2 PDE1A PDE1B PDE3A PDE3B PDE4B PDE6G PDGFA PDGFB PDGFC PDGFRA PDGFRB PDGFRL PDIA2 PDIA3 PDZK1IP1 PDZRN3 PEAK1 PEAK3 PECAM1 PEG3 PFDN2 PGLYRP4 PGM5 PHACTR1 PIEZO2 PIK3AP1 PIK3CG PIK3R5 PIK3R6 PILRA PIM2 PIP4K2A PKD2L1 PKHD1L1 PKIB PKP3 PLA1A PLA2G2D PLA2G4E PLA2G7 PLAC9 PLCB2 PLCB4 PLCL1 PLCL2 PLD4 PLEK PLEK2 PLEKHM3 PLEKHN1 PLEKHO1 PLEKHO2 PLIN3 PLPP3 PLPP4 PLPP7 PLPPR4 PLVAP PLXDC1 PLXNA4 PLXNC1 PLXND1 PML PMP22 PNLIPRP3 PNMA2 PNOC PODN POMK POSTN POU2AF1 POU2F2 PPBP PPFIA2 PPL PPM1H PPM1M PPP1R13L PPP1R16B PPP1R9A PRAM1 PRELP PREX1 PREX2 PRF1 PRG2 PRKAR2A PRKAR2B PRKCB PRKCQ PRKG1 PRL PRLR PROCR PROM1 PRRX1 PRSS27 PRTG PSAP PSMB10 PSMB8 PSMB9 PSMC1 PSMC2 PSMC3 PSMC4 PSMC5 PSMC6 PSMD1 PSMD10 PSMD11 PSMD13 PSMD14 PSMD2 PSMD3 PSMD4 PSMD5 PSMD6 PSMD7 PSMD8 PSME1 PSME2 PSME3 PSTPIP1 PTAFR PTCRA PTGDR PTGDS PTGER2 PTGFR PTGIR PTGIS PTH1R PTPN22 PTPN6 PTPN7 PTPRB PTPRC PTPRCAP PTPRJ PTPRM PTPRO PUS10 PVR PVRIG PYHIN1 QPRT RAB20 RAB33A RAB37 RAB39A RAB39B RAB42 RAB8B RAD23B RAD54L2 RAET1E RAET1G RAET1L RAI2 RAMP3 RAPGEF2 RAPGEF6 RARRES2 RASAL3 RASGRF2 RASGRP2 RASGRP3 RASGRP4 RASL12 RASSF2 RASSF3 RASSF4 RASSF5 RASSF6 RBM38 RBP5 RC3H2 RCAN2 RCN3 RCSD1 RDH12 RECK REL RELB RELN RENBP REST RFTN1 RFX5 RFXANK RFXAP RGL1 RGL4 RGPD1 RGS1 RGS13 RGS18 RGS5 RHOD RHOH RHOJ RIF1 RIGI RIMKLA RIN1 RIN3 RIPOR2 RNASE1 RNASE2 RNASE6 RNASE7 RNF125 RNF166 RNF180 RNF222 ROBO4 ROCK2 ROR1 RPS6KA4 RSAD2 RTKN2 RTN1 RTP4 RTP5 RTRAF RUBCNL RUFY4 RUNX1T1 RUNX3 S100A12 S100A16 S100A2 S100A7 S100A7A S100A8 S100A9 S100B S1PR1 S1PR4 SACK1A SALL2 SAMD14 SAMD3 SAMD9 SAMD9L SAMHD1 SAMSN1 SARDH SASH3 SBNO1 SBSN SCARF1 SCARF2 SCEL SCIMP SCML4 SCN7A SCUBE3 SDC2 SDCBP2 SDR9C7 SDS SDSL SEC24A SEC24D SECISBP2L SECTM1 SELENBP1 SELL SELP SELPLG SEM1 SERINC5 SERPINA1 SERPINE1 SERPINF1 SERPING1 SFMBT2 SFN SFRP2 SFTPB SGCD SGIP1 SH2B3 SH2D1A SH2D2A SH2D3C SH2D5 SHE SHISAL1 SIGLEC1 SIGLEC10 SIGLEC11 SIGLEC12 SIGLEC14 SIGLEC5 SIGLEC6 SIGLEC7 SIGLEC8 SIGLEC9 SIRPB1 SIRPB2 SIRPG SIT1 SKAP1 SKIC3 SLA SLA2 SLAMF1 SLAMF6 SLAMF7 SLAMF8 SLC10A2 SLC11A1 SLC12A3 SLC15A3 SLC17A9 SLC18A2 SLC1A7 SLC24A4 SLC25A45 SLC25A53 SLC29A3 SLC2A5 SLC34A2 SLC39A2 SLC45A3 SLC6A12 SLC7A7 SLC8A1 SLCO2B1 SLCO5A1 SLIRP SLIT2 SLIT3 SLURP1 SMAP2 SMIM1 SMPDL3B SNAI3 SNED1 SNRPF SNTB1 SNX20 SOD3 SON SOWAHD SOX17 SOX5 SP100 SP110 SP140 SPAG4 SPARC SPARCL1 SPATA13 SPI1 SPIB SPN SPNS3 SPOCK2 SPON1 SPRR1A SPRR1B SPRR2D SPRR2E SPRR2G SPRY1 SRGN SSC5D SSTR3 ST3GAL2 ST3GAL5 ST3GAL6 ST6GAL1 ST6GALNAC3 ST8SIA4 STAB1 STAC3 STAP1 STARD13 STARD8 STAT1 STAT4 STAT5A STK17B STK33 STRIP2 STRN STXBP6 SUCNR1 SULF1 SULT1C2 SULT1C4 SULT2B1 SUSD3 SVOPL SYNDIG1 SYNE1 SYT11 SYTL3 TAGAP TAOK1 TAP1 TAP2 TAPBP TAPBPL TASL TBC1D10C TBCEL TBX21 TBXA2R TBXAS1 TCEAL7 TCIRG1 TCL1A TCN2 TEK TENM3 TESC TESPA1 TFEC TGFB1 TGFB2 TGFB3 TGFBI TGFBR1 TGFBR2 TGFBRAP1 TGM1 TGM2 THBS1 THBS2 THEMIS THEMIS2 THPO THSD7A THY1 TIE1 TIFAB TIGIT TIMD4 TIMM50 TIMP2 TIMP3 TIPE2 TLR1 TLR10 TLR3 TLR4 TLR5 TLR7 TLR8 TLR9 TM4SF18 TM6SF1 TMC8 TMEM106A TMEM119 TMEM140 TMEM150B TMEM156 TMEM170B TMEM176A TMEM176B TMEM200A TMEM204 TMEM229B TMEM233 TMEM26 TMEM47 TMEM79 TMIGD2 TNF TNFAIP6 TNFRSF10A TNFRSF10B TNFRSF10C TNFRSF10D TNFRSF11A TNFRSF11B TNFRSF12A TNFRSF13B TNFRSF13C TNFRSF14 TNFRSF17 TNFRSF18 TNFRSF1A TNFRSF1B TNFRSF25 TNFRSF4 TNFRSF6B TNFRSF8 TNFRSF9 TNFSF10 TNFSF11 TNFSF12 TNFSF12-TNFSF13 TNFSF13 TNFSF13B TNFSF14 TNFSF15 TNFSF18 TNFSF4 TNFSF8 TNFSF9 TNIK TNIP3 TNN TNNT2 TNS3 TOX TPK1 TPSAB1 TPSB2 TPSD1 TPSG1 TRABD2A TRAF1 TRAF3IP3 TRANK1 TRAT1 TREM1 TREM2 TREML1 TRIM21 TRIM22 TRIM61 TRIR TRPC4AP TRPV2 TRPV3 TSHR TSHZ3 TSLP TSPAN11 TSPAN32 TSPAN4 TTBK2 TTC16 TTC21B TTC24 TUBA4A TUBB6 TVP23A TXK TYMP TYROBP UBA7 UBASH3A UBD UBE2L6 UBR1 UBXN1 UBXN11 UCP2 UHMK1 ULBP1 ULBP2 ULBP3 UNC13D UNC5C UNC93B1 UQCC2 USHBP1 USP12 USP51 UTS2 VAMP5 VASH1 VAV1 VCAM1 VCAN VEGFA VEGFB VEGFC VEGFD VENTX VGLL3 VIM VMO1 VNN2 VPREB3 VPS37D VSIG4 VSIR VSTM4 VTCN1 VWF WARS1 WAS WDFY4 WFDC12 WIPF1 WNT2 XAF1 XBP1 XCL1 XCL2 XCR1 XKR8 XPNPEP2 ZAP70 ZBP1 ZBTB10 ZBTB32 ZC3H12D ZCCHC24 ZDHHC20 ZEB1 ZEB2 ZFPM2 ZKSCAN1 ZKSCAN8 ZMYND15 ZNF185 ZNF215 ZNF366 ZNF423 ZNF469 ZNF521 ZNF620 ZNF660 ZNF671 ZNF683 ZNF80 ZNF804A ZNF827 ZNF831 ZNF835
Column: mmc1.xlsx-IRGs-IRGs

Genes (429): ABCC2 ABCD1 ABL1 ACOX2 ADA ADAM9 ADIPOQ ADNP2 ADPRS AGAP3 AIF1 AIFM2 AKR1C3 AKT1 ALAD ALDH3B1 ALOX5 ANGPTL7 ANKRD2 ANKZF1 ANXA1 APEX1 APOA4 APOD APOE APP APTX AQP1 ARG1 ARL6IP5 ARNT ATF4 ATG7 ATOX1 ATP13A2 ATP2A2 ATP7A ATRN AXL BAD BAG5 BAK1 BCL2 BECN1 BMAL1 BMP7 BNIP3 BRF2 BTK C19orf12 CA3 CAMKK2 CAPN2 CASP3 CAT CBX8 CCL19 CCNA2 CCR7 CCS CD36 CD38 CDK2 CFLAR CHCHD2 CHD6 CHRNA4 CHUK CLN8 COA8 COL1A1 CPEB2 CRK CRYAB CRYGD CYBA CYBB CYCS CYGB CYP1B1 CYP2E1 DAPK1 DGKK DHCR24 DHFR DHRS2 DIABLO DNM2 DPEP1 DUOX1 DUOX2 DUSP1 ECT2 EDN1 EEF2 EGFR EGLN1 EIF2S1 ENDOG EPAS1 EPX ERCC1 ERCC2 ERCC3 ERCC6 ERCC6L2 ERCC8 ERMP1 ERN1 ERO1A ETFDH ETS1 ETV5 EZH2 FABP1 FANCC FANCD2 FBLN5 FBXO7 FBXW7 FER FGF8 FKBP1B FOS FOSL1 FOXO1 FOXO3 FUT8 FXN FYN G6PD GATA4 GCH1 GCLC GCLM GGT7 GJB2 GLRX2 GNAO1 GPR37 GPR37L1 GPX1 GPX2 GPX3 GPX4 GPX5 GPX6 GPX7 GPX8 GSKIP GSR GSS GSTP1 GUCY1B1 HAO1 HBA1 HBA2 HBB HDAC2 HDAC6 HGF HIF1A HMOX1 HMOX2 HNRNPD HNRNPM HP HSF1 HSPA1A HSPA1B HSPB1 HTRA2 HYAL1 HYAL2 IDH1 IL10 IL18RAP IL6 IMPACT INS IPCEF1 JAK2 JUN KCNA5 KCNC2 KDM6B KEAP1 KLF2 KLF4 KRT1 LANCL1 LDHA LIAS LONP1 LPO LRRK2 MACROH2A1 MAP1LC3A MAP3K5 MAPK1 MAPK13 MAPK3 MAPK7 MAPK8 MAPK9 MAPKAP1 MAPT MB MBL2 MCL1 MCTP1 MEAK7 MELK MET MGAT3 MGST1 MICB MMP14 MMP2 MMP3 MMP9 MPO MPV17 MSRA MSRB2 MSRB3 MT-CO1 MT-ND1 MT-ND3 MT-ND5 MT-ND6 MT3 MTF1 MTR MYB MYEF2 NAPRT NCF1 NCF2 NCF4 NCOA7 NDUFA12 NDUFA6 NDUFB4 NDUFS2 NDUFS8 NEIL1 NET1 NFE2L1 NFE2L2 NME2 NME5 NME8 NOL3 NONO NOS3 NOX1 NOX4 NOX5 NQO1 NR4A2 NR4A3 NUDT1 NUDT15 NUDT2 OGG1 OSER1 OXR1 OXSR1 P4HB PAGE4 PARK7 PARP1 PAWR PAX2 PCGF2 PCNA PDCD10 PDE8A PDGFD PDGFRA PDGFRB PDK1 PDK2 PDLIM1 PENK PINK1 PJVK PKD2 PLA2R1 PLEKHA1 PLK3 PML PNKP PNPT1 PPARGC1A PPARGC1B PPIA PPIF PPP1R15B PPP2CB PPP5C PRDX1 PRDX2 PRDX3 PRDX4 PRDX5 PRDX6 PRKAA1 PRKAA2 PRKCD PRKD1 PRKN PRKRA PRNP PRODH PRR5L PSEN1 PSIP1 PSMB5 PTGS1 PTGS2 PTK2B PTPRK PTPRN PXDN PXDNL PXN PYCR1 PYCR2 PYROXD1 RACK1 RAD52 RBM11 RBPMS RELA REST RGS14 RHOB RIPK1 RIPK3 RNF112 ROMO1 RPS3 S100A7 SCARA3 SCGB1A1 SDC1 SELENOK SELENON SELENOP SELENOS SESN1 SESN2 SESN3 SETX SFPQ SGK2 SIGMAR1 SIN3A SIRPA SIRT1 SIRT2 SLC1A1 SLC23A2 SLC25A24 SLC7A11 SLC8A1 SMPD3 SNCA SOD1 SOD2 SOD3 SP1 SPHK1 SRC SRXN1 STAR STAU1 STK24 STK25 STK26 STOX1 STX2 STX4 SUMO4 TAT TBC1D24 THG1L TLDC2 TLR4 TLR6 TMEM161A TNFAIP3 TOR1A TP53 TP53INP1 TPM1 TPO TRA2B TRAF2 TRAP1 TREX1 TRPA1 TRPC6 TRPM2 TSC1 TXN TXN2 TXNIP TXNRD1 TXNRD2 UBE3A UBQLN1 UCN UCP1 UCP2 UCP3 VKORC1L1 VNN1 VRK2 WNT1 WNT16 WRN XRCC1 ZC3H12A ZNF277 ZNF580 ZNF622
Column: mmc1.xlsx-IRGs-OSRGs

Genes (488): ABCC1 ABCC5 ABHD12 ACADSB ACO1 ACOT1 ACSF2 ACSL1 ACSL3 ACSL4 ACVR1B ADAM23 ADAMTS13 ADIPOQ AEBP2 AGPAT3 AGPS AHCY AIFM2 AKR1C1 AKR1C2 AKR1C3 AKT1S1 ALB ALDH3A2 ALOX12 ALOX12B ALOX15 ALOX15B ALOX5 ALOXE3 AMN ANGPTL7 ANO6 AQP3 AQP5 AQP8 AR ARF6 ARRDC3 ASAH2 ASNS ATF2 ATF3 ATF4 ATG13 ATG16L1 ATG3 ATG4D ATG5 ATG7 ATM ATP5MC3 ATP6V1G2 AURKA BACH1 BAP1 BCAT2 BECN1 BEX1 BID BMAL1 BNIP3 BRD2 BRD3 BRD4 BRD7 BRDT BRPF1 CA9 CAMKK2 CAPG CARS1 CAV1 CBR1 CBS CCDC6 CD44 CD82 CDC25A CDCA3 CDH1 CDKN1A CDKN2A CDO1 CEBPG CFL1 CGAS CHAC1 CHMP1A CHMP5 CHMP6 CHP1 CIRBP CISD1 CISD2 CISD3 CLTRN COPZ1 COX4I2 CP CPEB1 CREB1 CREB3 CREB5 CS CTSB CXCL2 CYB5R1 CYBB CYGB CYP4F8 DAZAP1 DCAF7 DDIT3 DDIT4 DDR2 DECR1 DHODH DLD DNAJB6 DPEP1 DPP4 DRD4 DRD5 DUOX1 DUOX2 DUSP1 ECH1 EGFR EGLN2 EGR1 EIF2AK4 EIF2S1 ELAVL1 ELOVL5 EMC2 ENO3 ENPP2 EPAS1 ETV4 EZH2 FABP4 FADS1 FADS2 FANCD2 FAR1 FBXW7 FGF21 FH FLT3 FNDC5 FOXO4 FTH1 FTL FTMT FURIN FXN FZD7 G6PD GABARAPL1 GABARAPL2 GABPB1 GALNT14 GCH1 GCLC GDF15 GJA1 GLRX5 GLS2 GOT1 GPAT4 GPT2 GPX2 GPX4 GRIA3 GSK3B GSTM1 GSTZ1 HAMP HAVCR1 HBA1 HCAR1 HDDC3 HELLS HERPUD1 HIC1 HIF1A HILPDA HMGB1 HMOX1 HNF4A HRAS HSD17B11 HSF1 HSPA5 HSPB1 IDH1 IDH2 IDO1 IFNA1 IFNA10 IFNA13 IFNA14 IFNA16 IFNA17 IFNA2 IFNA21 IFNA4 IFNA5 IFNA6 IFNA7 IFNA8 IFNG IL1B IL33 IL6 INTS2 IREB2 ISCU JDP2 JUN KDM3B KDM4A KDM5A KDM5C KDM6B KEAP1 KIF20A KLF2 KLHDC3 KLHL24 KMT2D KRAS LAMP2 LCE2C LCN2 LGMN LIFR LIG3 LONP1 LPCAT3 LPIN1 LRRFIP1 LURAP1L LYRM1 MAFG MAP1LC3A MAP3K11 MAP3K14 MAP3K5 MAPK1 MAPK14 MAPK3 MAPK8 MAPK9 MAPKAP1 MARCHF5 MDM2 MDM4 MEF2C METTL14 MFN2 MGST1 MIB1 MIB2 MICU1 MIOX MLLT1 MLST8 MMD MMP13 MPC1 MS4A15 MT1G MT3 MTCH1 MTDH MTF1 MTOR MUC1 MYB MYCN NCF2 NCOA3 NCOA4 NDRG1 NEDD4 NEDD4L NF2 NFE2L2 NFS1 NGB NNMT NOS2 NOX1 NOX3 NOX4 NOX5 NQO1 NR1D1 NR1D2 NR4A1 NR5A2 NRAS NT5DC2 NUPR1 OSBPL9 OTUB1 OXSR1 P4HB PANX1 PANX2 PAQR3 PARK7 PARP1 PARP10 PARP11 PARP12 PARP14 PARP15 PARP16 PARP2 PARP3 PARP4 PARP6 PARP8 PARP9 PCK2 PDK4 PDSS2 PEBP1 PEDS1 PEX10 PEX12 PEX2 PEX3 PEX6 PGD PGRMC1 PHF21A PHKG2 PIEZO1 PIK3CA PIR PLA2G6 PLIN2 PLIN4 PML POM121L12 POR PPARA PPARD PPARG PPP1R13L PRDX1 PRDX6 PRKAA1 PRKAA2 PRKCA PROK2 PROM2 PRR5 PSAT1 PTEN PTGS2 PTPN18 PTPN6 QSOX1 RARRES2 RB1 RBMS1 RELA RGS4 RICTOR RIPK1 RNF113A RPL8 RPTOR RRM2 SAT1 SCD SCP2 SELENOI SELENOS SENP1 SESN2 SETD1B SIAH2 SIRT1 SIRT2 SIRT3 SIRT6 SLC11A2 SLC16A1 SLC1A4 SLC1A5 SLC25A28 SLC2A1 SLC2A12 SLC2A14 SLC2A3 SLC2A6 SLC2A8 SLC38A1 SLC39A14 SLC39A7 SLC3A2 SLC40A1 SLC7A11 SLC7A5 SMAD7 SMG9 SMPD1 SNCA SNX4 SNX5 SOCS1 SOX2 SP1 SQSTM1 SRC SREBF1 SREBF2 SRSF9 SRXN1 STAT3 STEAP3 STING1 STK11 STMN1 SUV39H1 TBK1 TERT TF TFAM TFAP2A TFAP2C TFR2 TFRC TGFB1 TGFBR1 TIMM9 TIMP1 TLR4 TMBIM4 TMSB4X TMSB4Y TNFAIP3 TOR2A TP53 TP63 TRIB2 TRIB3 TRIM21 TRIM26 TRIM46 TSC1 TSC22D3 TTPA TUBE1 TXN TXNIP TXNRD1 TYRO3 UBC ULK1 ULK2 USP11 USP35 USP7 VCP VDAC2 VDR VEGFA VLDLR WIPI1 WIPI2 WWTR1 XBP1 YAP1 YTHDC2 YWHAE YY1AP1 ZEB1 ZFP36 ZFP69B ZNF419
Column: mmc1.xlsx-IRGs-FRGs

Genes (23): ACE AKR1C2 AKR1C3 ALB AMPH ARHGEF37 BRD2 CD7 FGA FGG FLT4 HP ICAM4 IL24 LURAP1L MMP15 PPP1R16B PXN QPRT RASL12 SIRT1 SLC45A3 SPP1
Column: mmc2.xlsx-Sheet1-mRNA

Paper: PMC11098802
